Paper: PMC10703419 (part 2 of 2)
Source: Rummagene, which extracts columns of genes from supplementary tables. Genes are given as human symbols even where the study used another organism, and not in the table's order.

Column: pgen.1010777.s013.xlsx-de_Laughter-DeLaughter
Caption: mouse AV/OFT compared to ventricle [35] and our top 250 revealed a 20% overlap (**S4 Table**)  Comparisons between the valve cluster and published datasets.Sheet 1: comparison of top 250 DEGs from Queen data (this manuscript) to DeLaughter et al (2013). Shared genes are in red. Sheet 2: list of top 250 DEGs from Queen data (this manuscript) and Asp et al (2019) clusters 5 and 6. Sheet 3: comparison of top 30 DEGs from Queen data (this manuscript) to Asp et al (2019) clusters 5 and 6. Shared genes are in green. Sheet 4. comparison of top 250 DEGs from Queen data (this manuscript) to Asp et al (2019) clusters 5 and 6. Shared genes are in green.(XLSX)  Click here for additional data file
Genes (246): ADA ADAM19 ADAM23 ADAMTS15 ADAMTS17 ADAMTS8 ADAMTSL2 ADGRL1 ANGPTL2 ANTXR1 APBB1 APCDD1 AQP1 ASB4 ATOH8 ATP1B1 BAALC BAMBI BCAT1 BMF BMP6 BMPER BNIP3 BOC C1QB CA3 CACHD1 CCDC184 CCN1 CD248 CD44 CDC42EP4 CDH6 CHST11 CHST3 CHSY1 CLIP3 CLMP CLSTN2 CLU COL1A1 COL2A1 COL6A1 COL6A3 COL9A1 COL9A2 COL9A3 COX4I2 COXFA4L2 CRABP1 CRIP1 CRISPLD1 CTHRC1 CTSB CYP26B1 DACT3 DBI DBN1 DCHS1 DDAH2 DLG2 DNM1 DOC2B DPYSL3 DPYSL4 EDIL3 EEF1A2 EFS ELN ENC1 ENO2 EPHA3 ERBB3 ERF FAM167A FBLN2 FGFR2 FGFRL1 FLRT3 FOXP2 FOXP4 FRZB FST FURIN FZD1 GARNL3 GAS6 GATA3 GATA4 GATA5 GLI3 GLIPR2 GPC1 GPC3 GPC6 GPR153 H1-10 H2AC21 H3C14 HAPLN1 HAS2 HMGCS2 HNRNPA0 HSD17B11 HTRA1 ID1 ID3 IER3 IGF1 IGFBP7 INHBA IRF2BPL ITGA4 ITGB3 ITGB5 KCNE1 KIAA1755 KLHDC8B LGALS1 LHFPL2 LIMCH1 LMCD1 LMNA LOC728392 LOXL2 LRFN4 LRP3 LTBP1 LTBP3 LTBP4 LUM MAP1B MATN4 MEIS2 MEOX1 MFAP2 MFAP4 MMP11 MPP2 MSX1 MSX2 NCAM1 NDRG2 NDUFA1 NES NFATC4 NFIX NGFR NKD1 NLGN2 NNAT NREP NT5E P4HA1 PAPSS2 PCBP4 PCDH1 PCDH18 PCDHAC2 PCSK6 PDE1A PDGFC PDGFRA PDGFRB PDLIM3 PHLDA1 PI16 PITX2 PKNOX2 PLEKHA6 PLOD1 PLOD2 PLPPR3 POSTN PPM1L PPP1R14A PPP2R5B PRAF2 PRRT4 PRRX1 PRRX2 PRSS35 PTMS PTPRB PXDC1 RARG RASL11B RCOR2 RGMA RGS12 RHOB RNF130 ROBO1 ROBO2 RSPO3 S100A10 SBK1 SCARA3 SEMA3C SERINC2 SERPINE1 SERPINF1 SKIL SLC12A2 SMAD6 SMAD7 SNAI1 SNAI2 SORCS2 SOX11 SOX9 SPINT2 SSBP2 STMN4 STX1A SYNPO SYT11 TAGLN2 TBX2 TEAD3 TGFB2 TGFBI TGIF1 THBS1 TLNRD1 TMEM26 TNC TNFRSF19 TNS3 TPBG TRIM32 TSPAN7 TUBB3 TWIST1 UCHL1 UNC5B UNC5C VASH1 VCAN WNK4 WNT11 WNT2 WNT9B ZNF503 ZNF516 ZNRD2

Column: pgen.1010777.s013.xlsx-de_Laughter-Queen; pgen.1010777.s013.xlsx-Asp_clusters_5_6-Queen; pgen.1010777.s013.xlsx-Asp_comparison_top_250-Queen
Genes (246): ACTB ACTG1 ACTG2 ACTN1 ADARB1 AEBP1 AMOTL1 ANGPTL2 ANTXR1 ANXA2 APH1A APOE AR ARGLU1 ARHGEF40 ASPN BASP1 BCL6B BGN BMP4 BMPR2 C12orf57 C1orf21 C7 CALD1 CAPRIN1 CCDC88A CD14 CD248 CDH11 CKAP4 CLIP3 CLTA CLU CNN2 COL1A1 COL1A2 COL3A1 COL5A1 COL6A1 COL6A2 COL6A3 COL9A3 COPZ2 CPE CPNE1 CRABP2 CREB3L2 CRMP1 CXCL12 DAB2 DAP DCLK1 DPYSL3 DZIP1 EDIL3 EFNA5 EFNB2 EGR1 EHD2 ELN EMILIN1 EMP3 ENAH ENC1 ERBB3 ERGIC2 EXT1 FAT4 FBLN1 FBLN2 FBLN5 FBN1 FGFR1 FHL1 FILIP1L FKBP10 FLNA FLRT2 FMOD FNDC3A FOS FOSB FSCN1 FSTL1 FUT8 GATA6 GPC3 GSK3B H3-3B HAPLN1 HES4 HOMER3 HTRA1 ID1 ID2 ID4 IER2 IGFBP4 IGFBP7 IGLON5 IL11RA INHBA INKA1 IRF2BP2 ISG15 ISLR ITGA1 ITM2B JUNB KDELR1 LAPTM5 LEFTY2 LGALS1 LIMCH1 LIMD2 LMCD1 LOX LOXL1 LOXL2 LSM7 LTBP3 LTBP4 MAF MAGED1 MARCKSL1 MDFI MDK MECOM MEIS2 MFAP2 MFAP4 MGP MICAL1 MIS18A MMP14 MMP2 MORF4L2 MXRA5 MXRA8 MYH10 MYRF MZT2B NFIA NFIC NFIX NICOL1 NRBP1 NRK NRP2 NSG1 OGN OLFML3 OSBPL10 P3H3 PCOLCE PDGFRA PDLIM3 PDLIM7 PENK PKD2 PKDCC PLAC9 PLAT PLD3 PLK2 POLR2F PRAF2 PRRX1 PRRX2 PSMA4 PTBP1 PTGIS PTN PXDN RAB31 RAB34 RABAC1 RAMP2 RASL11B RBP1 RCN2 RGS5 RHOC RHOJ RLIM RNASE1 RND3 RNF130 ROBO1 RPL18 RPS19 RRBP1 RSPO3 S100A10 S100A11 SELENOM SEMA3D SFRP1 SH3BGRL SLC44A2 SLN SMAD6 SMAD7 SNRPD2 SOX12 SOX4 SOX9 SPARC SPATS2 SPIN1 SPP1 SRPX SRSF6 SSR2 SSR4 ST6GAL2 STX10 SYNPO SYNPO2 TAGLN2 TANC2 TCF12 TCF7L1 TGFBI THBS1 TIMP1 TIPARP TMED9 TMSB10 TPM4 TRIB2 TRIO TRIP6 TRPS1 TSPO TUBA1A TWIST1 UBA1 UCHL1 UNC5B VIM ZFP36L1 ZFPM1 ZNF423 ZNF579

Column: pgen.1010777.s013.xlsx-Asp_clusters_5_6-Asp5; pgen.1010777.s013.xlsx-Asp_comparison_top_250-Asp5
Genes (247): ACTA2 ACTB ACTC1 ACTG1 ACTG2 ACTN1 ACTN2 ACTN4 ADPRHL1 AEBP1 ALDOA ANKRD1 ANOS1 ANTXR1 ANXA2 ATP1B1 ATP2A2 ATP5F1A ATP5F1B AXL BGN BNIP3 C11orf96 CALD1 CALR CAVIN1 CCN1 CCN2 CERCAM CHCHD10 CHPF CKM COL14A1 COL18A1 COL1A1 COL1A2 COL27A1 COL3A1 COL4A1 COL5A1 COL6A3 COPZ2 CORO6 COX7B CPE CRABP2 CRIP2 CRISPLD1 CRYAB CSPG4 CSRP3 CST3 CXCL12 DES DIPK2A DUSP1 EEF1A1 EEF1A2 EFEMP1 EFNB2 EGR1 EHD2 ELN EMILIN1 ENC1 ENO3 FABP3 FBLIM1 FBLN1 FBLN5 FBN1 FBN2 FGF12 FHL2 FITM1 FKBP10 FLNA FN1 FOS FOSB FOXC1 FRMD4A FRZB FSTL1 FSTL3 GADD45B GALNT2 GAPDH GEM GMDS GPC6 GRIA2 GSTP1 GUCY1A1 HCFC1R1 HES4 HLA-C HMCN1 HSPB7 HTRA1 ID3 IDH2 IER2 IGFBP2 IGFBP7 IL11RA ISLR ISYNA1 JAG1 JUN JUNB JUND KANK1 KCTD12 KLF2 LAPTM4B LASP1 LDB3 LGALS1 LMOD1 LOX LOXL1 LRP1 LRRC17 LRRC32 LTBP1 LTBP2 LTBP3 LTBP4 LUM MAGED2 MAP1B MB MDH1 MDK MEGF6 MFAP4 MGP MMP15 MMP2 MPZL1 MRC2 MT-ATP6 MT-CO1 MT-CO2 MT-ND1 MT-ND4 MYBPC3 MYH10 MYH11 MYH7 MYH7B MYL2 MYL3 MYL4 MYL7 MYOM1 MYOZ2 NAV1 NEBL NKX2-5 NOTCH3 NPPA NREP NRK OGN OLFML3 OSR1 P3H3 P3H4 P4HB PCOLCE PDE3A PDLIM5 PDLIM7 PFKP PFN2 PI15 PLAC9 PLAT PLK2 PLN PLOD1 PLS3 PLSCR4 PMEPA1 POPDC2 PPP1CB PPP1R14A PPP1R14C PRDM6 PRSS35 PTGIS PXDC1 PXDN QSOX1 RBM24 RBP1 RRAD RYR2 S100A11 S100A6 SDC2 SEMA5B SERPING1 SERPINH1 SFRP1 SFRP2 SLC25A4 SLC8A1 SLIT2 SLIT3 SLN SMOC2 SMPX SMYD1 SNTA1 SOD3 SORBS2 SPARC SPARCL1 SPON1 ST6GAL2 STRA6 SULT1E1 SYNPO TAGLN TECRL THBS2 THSD4 TINAGL1 TM4SF1 TMOD1 TMSB4X TNNC1 TNNI1 TNNI3 TNNT2 TPM1 TPM2 TPM4 TTN VIM YBX1 ZFP36 ZNF362 ZYX

Column: pgen.1010777.s013.xlsx-Asp_clusters_5_6-Asp6; pgen.1010777.s013.xlsx-Asp_comparison_top_250-Asp6
Genes (215): ACTA2 ACTB ACTC1 ACTG1 ACTN1 ACTN2 ADCY5 ADGRA2 ALDOA ALDOC ANKRD1 APCDD1 ASPN ATP2A2 ATP5F1A ATP5F1B ATP5MC3 ATP5MG ATP5PO B4GALNT4 BEX1 BGN BMP1 BMP4 C7 CCND1 CHCHD10 CKM CLU CNN1 CNN2 COL12A1 COL16A1 COL1A1 COL1A2 COL3A1 COL6A1 COL6A2 COL9A2 COL9A3 COX5A COX6A2 COX6C COX7A1 COX7A2 COX7B COXFA4 CRABP2 CRIP2 CRYAB CSRP3 CYCS DDAH2 DPYSL3 EEF1A2 ELN ENAH EPHA7 FABP3 FAT4 FBLN1 FBLN2 FGF12 FHL2 FITM1 FLNA FMOD FSCN1 GAS1 GAS6 GATA6 GJA1 GLI3 GNAI2 GPC3 GSTP1 GTF3A H3-3B HAPLN1 HAS2 HSPB3 HSPB7 HSPD1 ID1 ID2 ID3 ID4 IER3 IGF1 IGFBP2 IGFBP3 LDB3 LGALS1 LIMCH1 LIMS2 LMCD1 LTBP1 LTBP3 LTBP4 MB MDH1 MDK MECOM MFAP4 MGP MICAL1 MIDN MMP11 MMP2 MRC2 MT-ATP6 MT-ATP8 MT-CO1 MT-CO2 MT-CO3 MT-CYB MT-ND1 MT-ND2 MT-ND3 MT-ND4 MT-ND4L MT-ND5 MTUS2 MXRA5 MYBPC3 MYH10 MYH6 MYH7 MYL3 MYL4 MYL7 MYL9 MYLK3 MYOM1 MYOZ2 NAV1 NCAM1 NDUFB1 NDUFS6 NEBL NFIB NICOL1 NPPA NR4A1 PCOLCE PDGFRA PDLIM3 PDLIM5 PENK PFKP PGAM2 PLK2 PLN POPDC2 POSTN PPP1R12B PPP1R1A PRRX1 PTBP1 PTMA PTN PXDN RASL11B RBP1 RGS5 ROBO1 RYR2 S100A11 SAMD11 SEMA3D SH3BGR SLC25A4 SLC25A5 SLC8A1 SMAD6 SMPX SMYD1 SNTA1 SORBS2 SOX4 SOX9 SRPX STK38L SYNPO2 TACC2 TAGLN TAGLN2 TCEA3 TCF12 TECRL TGFBI TGM2 THBS3 TIMP1 TMOD1 TMSB10 TNNC1 TNNI1 TNNI3 TNNT2 TPM1 TPM4 TTN TUBA1A TWIST1 UNC5B UQCRC1 UQCRQ USP28 VCAN VIM XIRP1 YBX1 ZFP36L1 ZNF503

Column: pgen.1010777.s013.xlsx-Asp_comparison_top_30-Queen
Genes (29): ACTG1 C7 CLU COL1A1 COL1A2 COL3A1 CRABP2 ELN EMILIN1 FBLN1 FLNA FLRT2 GPC3 ID4 LGALS1 MFAP4 MGP MXRA8 MYH10 OLFML3 PDLIM3 PRRX1 RBP1 S100A11 SLN SOX4 SPARC TGFBI THBS1

Column: pgen.1010777.s013.xlsx-Asp_comparison_top_30-Asp5
Genes (29): ACTA2 ACTG2 ANOS1 BGN COL1A2 CPE CRABP2 CRISPLD1 CXCL12 ELN FBLN5 FOSB GEM HTRA1 IGFBP2 IGFBP7 LOX MYH11 MYL7 OGN OSR1 PI15 SMOC2 SOD3 SPARC ST6GAL2 SULT1E1 TAGLN TINAGL1

Column: pgen.1010777.s013.xlsx-Asp_comparison_top_30-Asp6
Genes (30): BMP4 C7 COL9A2 COL9A3 DPYSL3 FAT4 FBLN2 FMOD HAPLN1 HAS2 ID2 ID3 ID4 LGALS1 LIMCH1 MFAP4 MICAL1 MMP11 MXRA5 MYL7 NPPA PDLIM3 PENK PRRX1 PTN SAMD11 SEMA3D SOX4 SOX9 SYNPO2

Column: pgen.1010777.s012.xlsx-in-gene
Caption: of the three clusters, are shown in Fig 3A (For full gene lists see S1–**S3**)  DEGs in the combined CS16/19 blood cluster.Genes are ordered from highest (most differentially expressed) to lowest.(XLSX)  Click here for additional data file
Genes (1104): A2M AARS1 ABAT ABCB10 ABCC5 ABTB1 ACBD6 ACHE ACSM3 ACSS1 ACTC1 ACTG1 ACTR10 ACTR3 ADD1 ADD2 ADGRV1 ADIPOR1 ADISSP ADNP2 AEN AFF1 AGFG1 AGO2 AGO3 AGPAT3 AGTPBP1 AHSA1 AHSP AK3 AKAP19 AKAP9 AKIRIN1 ALAD ALAS1 ALAS2 ALDH1B1 ALKBH5 ALMS1 AMBRA1 AMD1 ANK1 ANKH ANKRD18B ANKRD9 ANP32B ANTXR1 AP1S2 AP2A1 AP2B1 AP2M1 APCDD1 APOBEC3C APPL1 ARCN1 ARF4 ARF6 ARHGEF12 ARID3A ARK2N ARL4A ARPC5 ASAP1 ASB6 ASB8 ASH2L ASIC4 ASXL2 ATF4 ATG14 ATM ATOSB ATP11B ATP5F1A ATP5MC2 ATP6V0A2 ATPAF1 ATRN ATXN2L AXIN1 BACE2 BACH1 BAG5 BAX BAZ2A BCL2L1 BEX1 BEX4 BGN BICRAL BIRC5 BLTP3A BLVRA BLVRB BMP2K BNIP3L BOD1L1 BPGM BRAF BRAP BRD10 BRD2 BRD4 BRD7 BROX BSDC1 BSG BTG1 BTG2 BYSL C21orf58 C5orf24 C6orf120 C6orf62 C6orf89 C9orf78 CAB39 CACYBP CALCOCO1 CALM1 CAMK1D CAMLG CASC3 CAT CBL CBX6 CCDC117 CCDC59 CCDC66 CCND3 CCNDBP1 CCNI CCNJ CCNJL CCNQ CD36 CD55 CD81 CDC34 CDC42BPA CDC42EP4 CDH2 CDK6 CDKN1A CEBPB CEBPG CENPU CEP350 CERS2 CFAP36 CFL1 CGGBP1 CHAMP1 CHCHD1 CHD1L CHD2 CHMP1B CHMP4B CHP1 CHPT1 CHST11 CHST2 CHTOP CHUK CISD2 CITED2 CLCN3 CLIC1 CLU CMAS CMC1 CMPK1 CMTR1 CNBP CNOT6 CNPPD1 CNST COL1A1 COL1A2 COL21A1 COL2A1 COL3A1 COL4A2 COPS3 COPS5 COPS7A CORO1C COX7A2L COX7C COX8A CPEB4 CPED1 CPOX CPTP CRABP2 CREBBP CREBRF CREG1 CRIP2 CRK CRKL CRYAB CSNK2A2 CSPP1 CSRNP2 CSRP2 CTBP2 CTDSP2 CTNNAL1 CTNNBL1 CTNND1 CTSD CTSE CTSZ CUL4B CYB5A CYB5R1 CYB5R4 CYLD DARS2 DCAF12 DCAF6 DCN DCP1A DDI2 DDX17 DDX3X DDX42 DDX6 DEDD2 DEK DENND2D DENND4A DFFA DHFR DIAPH1 DIS3 DLST DMTN DNAJA1 DNAJA4 DNAJB1 DNAJB2 DNAJC4 DNM2 DNMT1 DPYSL3 DRAM1 DUS1L DUSP22 DYNC1LI1 DYNLL2 DYRK3 E2F1 E2F4 ECE1 EEF1B2 EEIG2 EHBP1L1 EHD1 EID2 EIF1 EIF2AK1 EIF4EBP2 EIF4H EIF5 ELK1 ELL2 EMC4 ENDOD1 ENO1 ENO3 ENSA EP300 EPB41 EPB42 EPOR ERCC6L2 ERMAP ESAM ESCO1 ESPN ETF1 ETV3 EXOSC6 FAM117A FAM120A FAM184A FAM199X FAM20B FAM53B FAM78A FAU FAXDC2 FBH1 FBN2 FBXO11 FBXO22 FBXO7 FBXO9 FBXW2 FCHO2 FDX1 FECH FEZ1 FKBP8 FLACC1 FLCN FLNA FLOT2 FLRT2 FNBP1L FNDC5 FOXJ2 FOXN2 FOXN3 FOXO1 FOXO3 FOXO4 FRMD4A FSTL1 FTH1 FTL FTSJ1 FURIN FXN FZD1 GAB3 GABARAPL1 GADD45A GADD45G GALM GALNT10 GALNT5 GAS2L1 GATA1 GCC1 GCC2 GCLC GCLM GDE1 GDF15 GFI1B GHITM GID8 GLRX5 GLUL GMCL1 GMPR GNG2 GNPTAB GOLGA4 GOLGB1 GOSR2 GPATCH11 GPBP1 GPBP1L1 GPC1 GPC3 GRAP2 GRB10 GRB2 GRPEL2 GSPT1 GSTO1 GTF3A GUK1 GULP1 GYPA GYPB GYPC GYPE H1-0 H2AC6 H2AX HAGH HBA1 HBA2 HBB HBG2 HBM HBQ1 HBZ HDGF HECA HECTD4 HELQ HEMGN HERC1 HERPUD2 HEXIM1 HIPK1 HIPK2 HIVEP1 HK1 HLTF HMBS HMGA1 HMGB1 HMGB2 HMOX1 HNRNPF HNRNPLL HOMER3 HS2ST1 HSP90AA1 HSPB1 HSPB7 HSPH1 HTATIP2 HTRA2 IBA57 IDE IDS IFRD1 IFRD2 IFT20 IGF2BP2 IKZF1 IL40 IL6ST ILRUN INAFM1 ING2 IP6K1 IP6K2 IQGAP2 IQSEC1 IRS1 ISCA1 ISCU ITGAV ITSN2 JAK1 JAK2 JARID2 JOSD1 JUND KAT2B KCNH7 KCTD20 KDM4C KDM7A KEL KIAA0232 KIAA0319L KIAA1586 KIDINS220 KIF3B KIF5A KIZ KLF1 KLF3 KLHDC2 KLHL12 KLHL20 KMT2C KMT2D KMT2E KMT5A KNL1 KPNA1 KPNA4 KPNA6 KPNB1 LAMTOR4 LAPTM4A LAPTM4B LARP1 LARP4 LASP1 LBR LDB1 LDB2 LDHB LEPR LEPROT LGALS1 LIMS1 LMO2 LOX LPGAT1 LRMDA LRP10 LRRFIP2 LSG1 LSM1 LTN1 LUC7L LXN LYL1 MACO1 MAFG MAGI3 MAN1A1 MAN2A2 MAP1A MAP1LC3B MAP2K4 MAP3K13 MAP3K2 MAP4K2 MAPRE3 MARCKS MARCKSL1 MARK3 MAT2A MAVS MAX MAZ MBD4 MBNL1 MBNL3 MBTPS1 MDK MDM2 MECP2 MED13L MED21 METTL9 MFAP4 MFN1 MICAL2 MID1IP1 MIEF1 MIEN1 MIGA2 MIMS2 MINK1 MKI67 MKNK2 MKRN1 MOB1A MOB1B MORC3 MPC2 MPHOSPH8 MPLKIP MPP1 MRFAP1 MRPL18 MSX1 MT-ATP6 MT-CO2 MT-CO3 MT-CYB MT-ND3 MT-ND4 MT1E MT1F MT1G MT1H MT1M MT1X MT2A MTMR12 MTMR14 MTMR4 MTPN MTRFR MTURN MXI1 MYH6 MYH7 MYL2 MYL3 MYL4 MYL7 MYL9 MYLIP MYO18A NAA30 NAA50 NADK2 NAP1L5 NAPA NAPG NARF NARS1 NBAS NCAM1 NCOA1 NCOA2 NCOA4 NCOR1 NDRG1 NDUFS5 NEK9 NELFA NET1 NFAT5 NFATC2 NFATC3 NFE2 NICOL1 NIPA2 NIPBL NLK NOLC1 NOP56 NOTCH2 NPL NPLOC4 NPRL3 NR1D2 NR1H2 NR2F2 NRAS NRDC NREP NRGN NRK NSD2 NSL1 NT5DC2 NT5DC4 NT5E NT5M NUDT4 NUF2 NUP50 NUP98 OAZ1 OAZ2 OBSCN OPTN ORMDL3 OSBP2 OSBPL11 OSBPL8 OTUD4 OXSR1 PA2G4 PABPC1 PAIP2 PAM PAN3 PANK2 PAPOLA PARD3 PARP6 PCBP1 PCBP2 PCF11 PCGF5 PCMT1 PCMTD1 PCNA PCNP PCNT PCOLCE PDCD10 PDCD4 PDCD6IP PDIA6 PDIK1L PECAM1 PEX26 PF4 PFDN2 PFKP PGM2L1 PHF10 PHF21A PHF3 PHOSPHO1 PICALM PIK3CB PIM1 PIM2 PIP4K2A PITHD1 PITX1 PKM PLAGL2 PLEK2 PLEKHB2 PLIN2 PLK2 PNMA1 PNP PNPLA8 PNRC1 POGK POLDIP2 POLE3 PON2 PPAT PPCS PPDPF PPIG PPM1A PPM1D PPP1R14C PPP1R15A PPP1R15B PPP2R2A PPP2R5C PPP3CB PPP3R1 PPP4R3A PPP6R1 PRDM2 PRDX2 PRELID3B PRKAR2B PRKCB PROX1 PRPF39 PRPF40A PRPSAP2 PRR11 PRR14 PRRC2C PRRX1 PRXL2A PSMA7 PSMD5 PSME3 PSTPIP2 PTGES3 PTGS1 PTK2B PTP4A2 PUM2 PYCR2 PYM1 PYURF R3HDM2 R3HDM4 RAB10 RAB5A RAB6A RAB7A RACK1 RAD21 RAD23A RAD23B RALBP1 RALGAPA2 RALGPS2 RAP1GAP RAPGEF2 RBM24 RBM38 RBM42 RBP1 RBPMS RDH14 RELN REPS2 RESF1 RFK RGCC RGS10 RGS5 RGS6 RHAG RHBDD1 RHCE RHOB RIOK3 RIPOR3 RMI2 RMND5A RNF10 RNF6 RORA RP9 RPL10 RPL11 RPL13 RPL15 RPL18 RPL23 RPL26 RPL27 RPL27A RPL28 RPL31 RPL32 RPL35 RPL35A RPL36 RPL37 RPL37A RPL38 RPL8 RPLP1 RPLP2 RPS11 RPS13 RPS14 RPS15 RPS16 RPS19 RPS21 RPS27L RPS29 RPS3 RPS5 RPS6KB2 RPS6KC1 RRAGA RRM2B RSPO3 RSPRY1 RUNX1T1 RXRA S100A4 S100A6 SACK1A SAP18 SAP30 SAP30BP SARAF SAT1 SBNO1 SCAF8 SCNM1 SCP2 SDC2 SDCBP SDE2 SEC14L1 SEC62 SECISBP2 SELENBP1 SELENOW SELPLG SENP1 SENP2 SEPSECS SET SETD2 SETD3 SETX SF3B1 SF3B2 SFSWAP SGIP1 SGPL1 SH3BGRL2 SH3BGRL3 SH3GLB1 SHOC2 SIAH2 SIK3 SIVA1 SLC10A3 SLC1A5 SLC20A1 SLC22A23 SLC22A4 SLC25A37 SLC25A39 SLC2A1 SLC30A1 SLC30A10 SLC35E1 SLC38A2 SLC38A5 SLC39A8 SLC3A2 SLC40A1 SLC48A1 SLC4A1 SLC5A3 SLC6A8 SLC6A9 SLC7A1 SLC7A5 SLC8A1 SMAD2 SMAP2 SMARCC2 SMIM1 SMIM5 SMYD1 SNAP29 SNCA SNRPF SNW1 SNX22 SNX3 SNX4 SOD1 SOD2 SORBS2 SOX9 SP1 SP6 SPARC SPCS2 SPECC1 SPESP1 SPG21 SPINT2 SPN SPOP SPOPL SPTA1 SPTB SQSTM1 SRP72 SRPK1 SRSF4 SRSF8 SSBP2 SSBP3 SSX2IP STAG2 STAM STAT3 STAT5B STK10 STK11 STK17A STK24 STK40 STON2 STRADB STRN3 STUB1 STX18 STX7 STXBP6 SUGP2 SUZ12 SYAP1 SYNPO2 TAF5L TAL1 TALDO1 TANGO2 TAOK2 TARS1 TAX1BP1 TBC1D15 TBC1D20 TCEA1 TCF3 TCP1 TCP11L2 TCTA TENT5C TERF2IP TESC TF TFDP1 TFE3 TFR2 TFRC TGFBI THAP12 THRA TKT TLCD4 TLN1 TMBIM1 TMBIM6 TMED4 TMEM14B TMEM14C TMEM158 TMEM165 TMEM183A TMEM248 TMEM250 TMEM64 TMOD1 TMOD2 TMSB10 TMT1A TMX4 TNIP1 TNNC1 TNNI1 TNNI3 TNNT2 TNPO1 TNRC6B TNS1 TOP1 TOPBP1 TP53BP2 TPM1 TPM2 TRA2A TRAK2 TRIAP1 TRIM58 TRIP12 TSLIG1 TSPAN13 TSPAN14 TSPAN17 TSPAN32 TSPAN5 TTLL12 TTN TUBA4A TUBB1 TUBB6 TUG1 TWIST1 TXLNG TXN TXN2 TXNDC15 TXNDC16 TXNIP TXNRD1 UBAC1 UBALD2 UBAP1 UBB UBC UBE2B UBE2D2 UBE2G1 UBE2H UBE2V2 UBE3B UBE3C UBFD1 UBL4A UBN1 UBQLN1 UBR2 UCP2 UFM1 UGCG UHMK1 UQCRQ UROD UROS USF3 USP10 USP12 USP15 USP32 USP9X UXT VAC14 VAMP4 VCAN VCF1 VCF2 VCPIP1 VHL VIM VPS13A VPS36 VTI1B WAC WASF2 WBP2 WDR26 WDTC1 WIPI2 WNK1 XIAP XK XPOT YBX1 YBX3 YKT6 YOD1 YPEL3 YPEL4 YPEL5 YWHAH YY1 ZBTB2 ZBTB44 ZBTB7A ZC3HAV1 ZCCHC8 ZDHHC3 ZFAND2B ZFAND4 ZFAND5 ZFP36L2 ZFP90 ZFP91 ZFYVE1 ZFYVE19 ZMAT2 ZNF200 ZNF24 ZNF273 ZNF33B ZNF37A ZNF420 ZNF451 ZNF548 ZNF569 ZNF639 ZNF652 ZNF664 ZNF672 ZNF714 ZRANB1
